Paper: PMC12317085
Gene lists read by software from the paper's tables and supplementary files (Rummagene). Names were converted to human gene symbols, whatever the organism studied; row order is not kept.

Column: 41598_2025_Article_13552.nxml-Table_2-Sample_number
Genes (11): RPS13, RPS15, RPS16, RPS17, RPS18, RPS19, RPS20, RPS21, RPS23, RPS24, RPS5
